Paper: PMC10218724
Gene lists read by software from the paper's tables and supplementary files (Rummagene). Names were converted to human gene symbols, whatever the organism studied; row order is not kept.

Column: pone.0285169.s015.xlsx-Relative_Quantitation-LV-Unnamed_0; pone.0285169.s015.xlsx-Relative_Quantitation-RV-Unnamed_0
Caption: examined genes displayed differences between these two methods, regardless of anatomical region (Fig 3D, **S13 Data**)  qPCR validation of RNA-seq data.Spreadsheet “Relative Quantitation-LV”: Quantification of relative mRNA expression levels of indicated genes in the LV (related to Fig 3D); Spreadsheet “Relative Quantitation-RV”: Quantification of relative mRNA expression levels of indicated genes in the RV (related to Fig 3D); Spreadsheet “Relative Quantitation-LAA”: Quantification of relative mRNA expression levels of indicated genes in the LAA (related to Fig 3D).(XLSX)  Click here for additional data file
Genes (14): ACTN1, ACTN2, CACNA1C, CD36, CPT1B, KCNA5, KCNH2, KCNJ2, MLYCD, MYH6, MYH7, PPARA, SCN5A, TNNT2

Column: pone.0285169.s015.xlsx-Relative_Quantitation-LAA-Unnamed_0
Genes (13): ACTN1, ACTN2, CACNA1C, CD36, CPT1B, KCNA5, KCNJ2, MLYCD, MYH6, MYH7, PPARA, SCN5A, TNNT2
